Paper: PMC10726242
Source: Rummagene, which extracts columns of genes from supplementary tables. Genes are given as human symbols even where the study used another organism, and not in the table's order.

Column: mmc1.docx-1-Gene_Name
Caption: Multimedia component 1
Genes (10): SHBG, SERPINA10, PF4, SERPING1, CD14, RBP4, CRTAC1, HRG, C1R, GC
